Paper: PMC10611566
Gene lists read by software from the paper's tables and supplementary files (Rummagene). Names were converted to human gene symbols, whatever the organism studied; row order is not kept.

Column: 41380_2023_2106_MOESM2_ESM.xlsx-SuppTable1-Unnamed_3; 41380_2023_2106_MOESM2_ESM.xlsx-SuppTable3-Unnamed_3; 41380_2023_2106_MOESM2_ESM.xlsx-SuppTable5-Unnamed_3; 41380_2023_2106_MOESM2_ESM.xlsx-SuppTable7-Unnamed_3; 41380_2023_2106_MOESM2_ESM.xlsx-SuppTable9-Unnamed_3; and 1 more
Caption: Figure **1**  Supplemental Tables
Genes (29): SCN11A, MYO1B, FAM222A, BEND3, MYO1G, MRPS21, TRAK1, CMC1, NOX4, GNG12, ITGAX, MGAT3, COL11A2, AHRR, LYST, EIF4E, MED13L, BMF, XRCC5, PLEKHH2, MYO5C, ITGA11, CADPS, CAMK2G, GFI1, MAPK1, PDE4D, ZNF770, BAIAP2L2

Column: 41380_2023_2106_MOESM2_ESM.xlsx-SuppTable2-Unnamed_3; 41380_2023_2106_MOESM2_ESM.xlsx-SuppTable4-Unnamed_3; 41380_2023_2106_MOESM2_ESM.xlsx-SuppTable6-Unnamed_3; 41380_2023_2106_MOESM2_ESM.xlsx-SuppTable8-Unnamed_3; 41380_2023_2106_MOESM2_ESM.xlsx-SuppTable10-Unnamed_3; and 1 more
Caption: Figure **1**  Supplemental Tables
Genes (90): MEX3D, RBMS1, ATAD3C, NBEA, PHF2, OPA3, JAML, SRP14, UBASH3B, TTC7B, USP24, SPRTN, GGACT, OAF, LCT, DAZAP1, TMEM62, MICAL2, CABP1, DSCAML1, CRMP1, RFTN1, HTR3B, GOLGA3, HECW1, TUBG2, PHACTR1, UQCRFS1, KEAP1, TBC1D14, TRAK1, TFEB, CAMTA1, LAMA2, MVK, LRIG1, DUSP12, MAN1C1, COL5A1, ZNF302, ZNF790, DPF3, MSANTD1, KIAA0319L, MAPK12, PPP1CB, FGD4, PLCB3, ARVCF, PHETA1, EYA4, ST3GAL3, EXD3, TMOD2, GLI2, VOPP1, PRDM16, PIKFYVE, HELLS, PTPRN2, STON1-GTF2A1L, DLAT, NPSR1, NKX2-5, PPP1R12B, GTSF1, RRAGC, POGK, COL11A2, MEAK7, TTC38, AHRR, RGS4, BABAM1, HAP1, LPAR6, MTFR1, MISO1, DYNC2I1, SHANK2, CHIT1, SEMA5B, GRIA2, CDH12, FOXRED2, KCNJ9, PSMD2, CD81, GTF2H3, IFT70A

Column: 41380_2023_2106_MOESM2_ESM.xlsx-SuppTable11-Unnamed_1; 41380_2023_2106_MOESM2_ESM.xlsx-SuppTable12-Unnamed_1
Caption: Figure **1**  Supplemental Tables
Genes (24): CEMIP, ARHGEF1, MUCL3, ELAPOR2, F2RL3, PIEZO2, FOXB1, SP9, MTFR1, PRSS23, ADAP2, AHRR, TENM2, DUS3L, TIFAB, TNRC6B, TTLL6, CDC20, TMEM190, RARA, DDX25, ALPG, MYO1G, LDLRAD3

Column: 41380_2023_2106_MOESM2_ESM.xlsx-SuppTable16-Unnamed_6
Caption: Figure **1**  Supplemental Tables
Genes (36): MYOM2, CLCA2, MYO1B, ABR, SHROOM3, MYO1G, BRSK2, ERICH3, SIGLEC1, ATP5MC2, RNF39, WDR97, DUSP19, MEOX1, CORO7-PAM16, SPICE1, ZNF578, ZFP57, HOXB3, PPP1R14A, BRD4, PLEKHH2, PNPT1, STK32C, OLFML2A, DNMT3A, FRMD4A, CPNE6, KDM2B, LPAR5, FBXO43, SORBS2, FBXO47, ANKRD54, HERC5, NRXN1

Column: 41380_2023_2106_MOESM2_ESM.xlsx-SuppTable17-Unnamed_6
Caption: Figure **1**  Supplemental Tables
Genes (43): CYREN, PDE2A, KDM2B, HSD17B8, FURIN, MYO1G, ABR, PPAN-P2RY11, PSCA, ZNF578, PRDM2, ARL4A, TRIM10, NDUFAF6, IER3, TRPM4, NWD1, GGA3, MEOX1, SNX20, PTPRN2, FBXO47, NUB1, NRXN1, ITGAX, RNF39, LINGO3, PABPC4L, MROH6, LGALS1, TBC1D16, HOXB3, NTNG1, ATP10A, CXCR5, STK32C, STRA6, COL9A2, SHROOM3, STK24, SLC1A5, ZFP57, ZNF528

Column: 41380_2023_2106_MOESM2_ESM.xlsx-SuppTable18-Unnamed_6
Caption: Figure **1**  Supplemental Tables
Genes (41): PRRT1, PTPRN2, TRIOBP, ULK2, TNRC6C, IGH, SORCS2, SH3RF3, CNKSR1, GALE, ZNF761, CACNB2, SLC1A5, PIEZO1, MYO1G, ZNF696, ASB2, ZNF578, CASP9, AZIN2, SHROOM3, RNF222, RNF19A, RYR1, CCR6, GABBR1, ARID1B, TRIM10, AMPD3, GTSF1, ENTPD1, RNF39, AKT3, GSG1, BLCAP, PPAN-P2RY11, MAJIN, COX7A1, PRSS22, BATF2, ARHGEF10

Column: 41380_2023_2106_MOESM2_ESM.xlsx-SuppTable19-Unnamed_6
Caption: Figure **1**  Supplemental Tables
Genes (35): PPAN, IGH, GTF2H4, DCTN5, ESPN, SLC7A8, BATF2, GTSF1, ITGAL, RPL13A, CUTA, RNF39, CNKSR1, COX7A1, NEURL3, ZNF578, PRSS22, RNF222, PIGT, PRICKLE2, CACNB2, GLB1L, TRIOBP, SORCS3, AMPD3, MYO1G, SLC1A5, SLC67A1, SH3RF3, CD1D, VAX1, OLIG2, SPRED2, MBP, ASB2

Column: 41380_2023_Article_2106.nxml--Gene
Caption: Table **2**  Top ten CpGs associated with recent and cumulative marijuana use at Y15 and Y20–MYO5CSCN11ANOX4MYO1BBMFLYSTSIAEAHRRBEND3PLEKHH2FAM222AGNG12MED13LZNF770MAPK1ITGAXPPP1CBGTF2H3MEX3DFAM109ALINC00443NCRNA00171C19orf62TFEBKCNJ9DUSP12POGKPHF2ZNF302PSMD2
Genes (28): MAPK1, BMF, MYO5C, LYST, AHRR, ZNF770, ITGAX, SCN11A, NOX4, KCNJ9, GNG12, MEX3D, GTF2H3, MYO1B, FAM222A, POGK, BEND3, PPP1CB, TFEB, ZNF302, MED13L, SIAE, PLEKHH2, BABAM1, DUSP12, PSMD2, PHF2, PHETA1
